Paper: PMC12339368 (part 1 of 3)
Gene lists read by software from the paper's tables and supplementary files (Rummagene). Names were converted to human gene symbols, whatever the organism studied; row order is not kept.

Column: 41380_2025_2967_MOESM8_ESM.xlsx-VPA-control_DEGs-VPA_Treated_Neural_Progenitor_Cell_DEGs
Genes (1834): A4GALT ABCA8 ABCC6 ABCF2 ABCG2 ABCG4 ABHD12B ABHD15 ABHD16A ABHD6 ABLIM3 ABTB2 ABTB3 ACACA ACAT2 ACBD7 ACHE ACIN1 ACKR1 ACLY ACOX3 ACSS1 ACSS2 ACTG2 ACTN4 ACTR3 ACVRL1 ADA2 ADAM22 ADAMTS15 ADAMTS2 ADAMTS3 ADAMTS6 ADCY5 ADCY6 ADCY9 ADD2 ADGRA2 ADGRB1 ADGRB2 ADGRB3 ADGRE5 ADGRL4 ADI1 ADM ADM5 AFF2 AFP AFTPH AGBL1 AGER AJUBA AK4 AK5 AK7 AK9 AKAP6 AKR1C3 AKT2 ALCAM ALDH16A1 ALDH1A3 ALPL ALYREF AMOTL2 ANAPC15 ANKEF1 ANKRD16 ANKRD18B ANKRD20A1 ANKRD33B ANKRD44 ANKRD52 ANO5 ANPEP AP1S3 AP5S1 APC2 APEX1 APLN APLNR APOC1 APOE AQP4 AQP7 ARAP1 ARFGAP1 ARFGAP2 ARG2 ARHGAP1 ARHGAP18 ARHGAP23 ARHGAP33 ARHGAP6 ARHGEF11 ARHGEF17 ARHGEF40 ARL6 ARL9 ARMC5 ARMC6 ARMCX5-GPRASP2 ARMH4 ARNT2 ARRDC4 ARSB ARSD ARVCF ASAH1 ASPHD1 ASPNAT ASPSCR1 ATAD3B ATAT1 ATCAY ATF1 ATF4 ATF5 ATG4A ATG4D ATG9A ATN1 ATOH8 ATOSA ATP10D ATP11B ATP11C ATP1A3 ATP1B2 ATP2A3 ATP2B2 ATP2B4 ATP5MC2 ATP8A1 ATP8A2 ATP8B3 ATR ATXN1 ATXN7L2 AVEN AXIN1 B3GAT1 B3GNT9 B4GALNT1 B4GALNT3 B4GALT2 B4GALT4 BACC1 BAIAP2 BAIAP2L1 BATF3 BBX BCAM BCAR1 BCAR3 BCL6B BCL7B BEGAIN BEND4 BEND6 BEX1 BEX2 BEX5 BIVM-ERCC5 BLVRB BMP1 BMP3 BMP4 BMP8B BNIP3L BOP1 BRAT1 BRD2 BRPF3 BST2 BTBD6 BUD13 BUD23 BYSL C11orf68 C11orf87 C12orf57 C1QL1 C1QL4 C1RL C1orf115 C1orf94 C3orf52 C4orf33 C6orf47 C8orf33 C8orf58 C8orf88 CA13 CABCOCO1 CABYR CACFD1 CACNA1C CACNA1G CACNA2D2 CACNB4 CADM1 CADM3 CALCB CALCOCO2 CAMKMT CAMSAP1 CAPN10 CAPN15 CAPN6 CARD11 CARMIL1 CASKIN2 CAV2 CBLN2 CBR3 CBX2 CCDC102A CCDC120 CCDC122 CCDC137 CCDC149 CCDC150 CCDC152 CCDC22 CCDC69 CCDC86 CCDC9 CCM2L CCN1 CCN2 CCNQ CCPG1 CD109 CD302 CD320 CD40 CD55 CD74 CD9 CDC14B CDC25A CDC42BPG CDC42EP1 CDCA5 CDCA7 CDH22 CDH23 CDH24 CDK10 CDK18 CDK2AP1 CDK3 CDK4 CDK5R2 CDKN2A CDKN2C CDKN3 CDR2L CDS1 CDT1 CELF4 CELF5 CEND1 CENPV CEP126 CEP19 CEP55 CEP85L CERK CERS2 CFAP206 CFAP300 CFAP46 CFAP69 CFAP95 CGN CGREF1 CHCHD7 CHD3 CHD5 CHERP CHGB CHKB CHPF2 CHRD CHRDL1 CHRM4 CHRNA4 CHRNA7 CHRNB1 CHST1 CHST6 CHST9 CILP2 CITED1 CLCN7 CLDN1 CLDN10 CLGN CLIC1 CLIC6 CLMN CLN6 CLVS2 CMKLR1 CMTM3 CMTM7 CNN2 CNNM2 CNNM3 CNPPD1 CNPY1 CNPY3 CNTN1 COBL COCH COL12A1 COL19A1 COL1A1 COL1A2 COL24A1 COL25A1 COL5A1 COL6A2 COL8A1 COL9A2 COL9A3 COLGALT2 COMMD3-BMI1 COPRS CORO2A COTL1 COX6B2 COXFA4L2 CPEB1 CPEB3 CPED1 CPLX1 CPNE2 CPNE7 CPNE8 CPSF1 CPSF4 CPVL CRABP2 CRAMP1 CRB1 CRB2 CREB3L1 CREG1 CRHR1 CRIP1 CROCC CRTC1 CRYL1 CSMD2 CSPG4 CSRNP3 CSRP2 CTBP1 CTNNA2 CTNNB1 CTSC CTSL CTSV CTTNBP2 CUEDC1 CUL7 CXCL12 CYB5D1 CYC1 CYGB CYP2S1 CYP39A1 CYRIA CYTH2 CYTL1 CZIB DAAM1 DACT3 DAPK3 DBN1 DBNDD1 DCAF15 DCAF17 DCC DCHS2 DDAH2 DDR1 DDX28 DDX49 DDX56 DEAF1 DEDD DENND1C DENND4A DERPC DES DGKA DGKK DHCR24 DHCR7 DHRS11 DHRS2 DHRS4 DHRS7 DHX30 DHX33 DHX34 DHX37 DIAPH2 DIPK1A DIXDC1 DKK2 DLG5 DLL1 DLX4 DMAC2L DMWD DMXL1 DNAAF11 DNAAF3 DNAAF4 DNAH7 DNAJB12 DNAJC12 DNAJC6 DNALI1 DNASE2 DNER DNLZ DNM3 DOC2B DOCK11 DOCK3 DOLPP1 DPF2 DPF3 DPH2 DPP10 DPP4 DPYD DPYSL4 DPYSL5 DRC10 DRG1 DSC2 DSC3 DSG2 DSP DTL DTX1 DTX4 DTYMK DUS1L DUS3L DUSP6 DVL1 DVL2 DVL3 DXO DYDC2 DYNC1LI1 E2F4 E4F1 EARS2 EBP ECHDC2 ECHDC3 ECSCR EDARADD EDC4 EDEM3 EDIL3 EEF1A1 EEF1A2 EEIG1 EFCC1 EFHD1 EFL1 EFNA3 EFR3B EFS EGLN2 EGLN3 EGR1 EGR2 EHD2 EHMT2 EIF4G2 ELAPOR1 ELAPOR2 ELAVL2 ELAVL3 ELF4 ELFN2 ELOVL2 ELOVL6 ELP5 EMC1 EML2 EML6 ENDOD1 ENPP1 ENPP4 ENSA ENTR1 ENTREP3 EPB41L3 EPCAM EPCIP EPHA2 EPHB1 EPOR ERBB3 ERC1 ERF ERG28 ERGIC3 ERICH2 ERMAP ERO1B ERVH48-1 ESYT1 ESYT3 EWSR1 EXOC7 EXOSC5 EXPH5 EXTL2 F12 F13A1 FAAP100 FAAP20 FABP3 FABP7 FADS2 FAIM2 FAM110C FAM120AOS FAM162B FAM167B FAM174B FAM181A FAM219B FAM241A FAM89A FAR2 FARSA FASN FASTKD4 FBLN5 FBN2 FBXL16 FBXL2 FBXO10 FBXO17 FBXO2 FBXO34 FBXO46 FDFT1 FDPS FDX2 FGD5 FGFR1 FGFR4 FHL1 FIBCD1 FIZ1 FJX1 FKRP FLAD1 FLCN FLNA FLRT1 FLT4 FMC1-LUC7L2 FMNL1 FN3KRP FNDC1 FOXA3 FOXK1 FOXN4 FOXO4 FRAS1 FRRS1 FRRS1L FXR2 FXYD7 FZD2 FZD4 FZD5 FZD7 FZD9 GABARAPL1 GABRA3 GABRA5 GABRG3 GABRQ GALNT12 GALNT18 GALNT5 GAPDH GASK1B GATD1 GCA GCAT GCN1 GCNT2 GCOM1 GCSAM GDAP1L1 GEM GFER GFRA1 GFRA2 GIPC3 GLRX GLT8D2 GMDS GMEB1 GMPR GNAO1 GNAS GNB4 GNPTAB GOLGA6L4 GOLGA8H GOLGA8O GOLGA8T GPC3 GPC4 GPC5 GPD1L GPR137C GPR155 GPR157 GPR158 GPR160 GPR176 GPR4 GPRIN2 GRAMD1C GRHPR GRIA3 GRID1 GRIK2 GRIK3 GRIK4 GRIN2D GRINA GRK4 GRTP1 GRWD1 GSDMB GTF2IRD1 GTF2IRD2 GTF3C6 GUCA1A GUCD1 GUCY1B1 H1-0 H2BC12 H6PD HAGH HAPLN3 HAPLN4 HCFC1 HDAC5 HDAC7 HDGF HEBP1 HECA HERC3 HERC5 HES5 HES7 HEYL HGH1 HIC2 HIF3A HINFP HIVEP2 HLA-B HLA-C HLA-DMB HLA-DOA HLA-F HMCES HMCN1 HMGCLL1 HMGCR HMGCS1 HNRNPL HPCA HPCAL4 HPSE HRH2 HS3ST4 HSD11B2 HSD17B11 HSPA12A HSPA12B HSPA2 HTATIP2 HTRA1 HUNK HVCN1 ICAM1 ID4 IDH3G IFI16 IFI30 IFIT1 IGDCC3 IGF2 IGFBP3 IGLON5 IGSF1 IGSF10 IGSF3 IGSF9B IKBKG IL1RAP ILK IMPA2 IMPG1 INAVA ING5 INO80C INPPL1 INSIG2 INSYN1 INTS12 INTS15 INTS5 INTS7 IPO4 IRF2BPL IRF7 IRS1 IRX4 ITFG2 ITGA1 ITGA2B ITGA4 ITGA6 ITGA9 ITIH5 ITM2A ITPKC ITPR3 ITPRID1 ITPRIP JAG1 JAK2 JAK3 JAKMIP1 JAM2 JAZF1 JHY JMY JPH1 JPH3 JPH4 JPT2 KAT2A KAT5 KATNAL2 KBTBD4 KCNA6 KCNC3 KCNH3 KCNH4 KCNIP1 KCNIP2 KCNIP3 KCNJ10 KCNJ5 KCNJ6 KCNJ8 KCNK5 KCNN3 KCNQ5 KCNS3 KCTD10 KCTD15 KCTD19 KCTD7 KDM2B KDM5C KIAA1755 KIDINS220 KIF1A KIF5A KIF5C KIFC2 KIRREL1 KIT KLF9 KLHDC8B KLHL21 KLHL25 KLHL5 KPNB1 KPTN KRABD3 KRAS KREMEN1 KREMEN2 L1TD1 L3MBTL2 LACTB LAMA5 LAMB1 LANCL2 LAPTM5 LARGE2 LASP1 LAT LAYN LDB1 LDB2 LDLR LEF1 LGALS1 LGALS3BP LGI4 LHFPL3 LHFPL4 LIG3 LIMD2 LIN7A LINGO1 LINGO2 LIPG LIPH LLGL1 LMO3 LMO7 LMOD1 LMTK3 LNP1 LOC102724159 LOC128125822 LONRF2 LONRF3 LOX LOXL1 LRAT LRBA LRCH2 LRFN1 LRFN3 LRMDA LRP1B LRP3 LRRC32 LRRC4 LRRC41 LRRC51 LRRC69 LRRN1 LRRTM4 LSM7 LSP1 LSS LTBP1 LURAP1L LYN LZTS2 MACROD2 MACROH2A1 MACROH2A2 MAEA MAGED4B MAML3 MAN1A1 MANBA MANSC1 MAOA MAP2K1 MAP2K7 MAP3K15 MAP3K21 MAP3K5 MAP7D1 MAPK1IP1L MAPKBP1 MAPT MARCKSL1 MARVELD1 MAST1 MAU2 MAZ MBD3 MCAM MCL1 MCM2 MCM5 MCM7 MCRIP1 MCRS1 MDGA1 MDGA2 MDH1B MED12 MED16 MED24 MEF2C MEGF11 MEIOC MEIS2 MELTF MEPCE MEST METTL1 METTL22 METTL9 MFSD6 MGARP MGAT4A MIDN MITF MLF1 MLLT1 MLLT3 MLST8 MMAB MMP14 MMP17 MOV10 MOXD1 MPDU1 MPP7 MRPL38 MRPL4 MRPL48 MRPL54 MRPL9 MRPS18B MRPS24 MRPS26 MRTO4 MSI1 MSL1 MSMO1 MSRA MSX2 MT1X MT2A MTURN MTX1 MUC12 MUC3A MVD MVK MXI1 MYBBP1A MYBL1 MYC MYLK MYO1D MYO6 MYO7A MYRF MYT1 MYZAP N4BP3 NAB2 NABP1 NACC1 NALF1 NAP1L2 NAT16 NCAM1 NCAM2 NCAN NCAPH NCCRP1 NCDN NCKAP1L NCOA5 NCOA7 NDNF NDOR1 NDRG2 NDST1 NDUFAF8 NDUFB11 NDUFS3 NEDD4L NEFH NEGR1 NEK2 NELFCD NES NETO1 NEU1 NEURL1B NEURL4 NEXMIF NFATC1 NFE2L3 NFKBIL1 NHEJ1 NIBAN1 NID1 NIPAL2 NIPAL3 NIPSNAP3B NKD1 NKX6-2 NMNAT2 NMRK1 NMU NOL6 NOPCHAP1 NPIPB2 NPL NPM2 NPRL3 NPTX2 NRBP1 NRDE2 NRG1 NRGN NRP2 NRXN1 NRXN2 NSDHL NSG1 NSUN5 NSUN7 NTN4 NTNG1 NTS NUAK1 NUAK2 NUDT16L1 NXF1 NXPH3 NXT2 OAS3 OCLN OCSTAMP OGDHL OGFRL1 OIP5 OLFM2 OLFML2A ONECUT2 OPTN OR1F1 OR2A5 ORAI2 ORC1 OSBPL6 OSBPL8 OSTF1 OTUB1 OTUB2 OTULINL OXR1 P4HA2 PABPC1 PABPC1L2A PABPC1L2B PABPC4L PABPN1 PACSIN3 PADI2 PAFAH1B1 PAFAH1B3 PAIP2B PAK3 PAK5 PALM3 PAQR5 PAQR9 PARVA PATJ PATZ1 PAX5 PBX2 PCBD1 PCBP3 PCDH10 PCDH15 PCDHAC1 PCDHB8 PCGF2 PCLO PCP4L1 PCSK1 PCSK2 PCSK5 PCSK6 PCSK9 PCYT2 PDE4A PDE7B PDE8A PDGFB PDGFC PDLIM1 PDLIM3 PEA15 PEAR1 PEMT PENK PFAS PFKM PGAM5 PGGT1B PGM2L1 PHACTR3 PHF1 PHF5A PHLDB1 PHPT1 PIAS4 PIDD1 PIK3AP1 PIK3C2B PIK3CD PIM1 PKD1 PKIB PLA2G3 PLA2G6 PLA2R1 PLAAT1 PLAAT3 PLAGL1 PLAU PLB1 PLCB4 PLCG2 PLCL1 PLCXD1 PLCXD2 PLEKHA1 PLEKHB1 PLEKHG2 PLEKHH2 PLEKHJ1 PLEKHM2 PLEKHO1 PLOD2 PLP2 PLPP2 PLPP3 PLS1 PLXDC1 PLXNA3 PMEL PMF1 PNPLA3 PNRC1 POC1B-GALNT4 PODN PODXL POFUT4 POLD2 POLDIP3 POLR1B POLR1C POLR1E POMGNT1 POPDC1 POPDC3 POU4F1 PPAN PPARGC1A PPARGC1B PPCDC PPEF2 PPFIA4 PPFIBP2 PPIC PPM1F PPM1J PPM1N PPP1R14A PPP1R14C PPP1R15A PPP1R16B PPP1R1B PPP1R1C PPP2R1A PPP2R2C PPP3CA PPP4R4 PPRC1 PQBP1 PRDM10 PRDM11 PRDM15 PRDX2 PRELID2 PREX1 PRKAR1B PRKCB PRKCD PRKCG PRKCQ PRMT1 PRMT7 PROCR PROS1 PRPF3 PRPF8 PRR19 PRR3 PRRC2A PRRG1 PRRG3 PRRT4 PRRX2 PRSS12 PRSS35 PSMB5 PSMB8 PSMB9 PSMC5 PSTPIP2 PTBP1 PTDSS2 PTER PTGES2 PTGR1 PTGS1 PTOV1 PTPRK PTPRO PTRHD1 PUF60 PUSL1 PWWP3B PXDC1 PXK PYGL PYGO2 PYM1 QPCT QRICH1 QTRT1 RAB11B RAB11FIP3 RAB11FIP4 RAB26 RAB27B RAB29 RAB33A RAB34 RAB37 RAB3B RAB3C RAB40C RABEP2 RABEPK RABIF RABL6 RAD50 RAD51 RAD51D RADX RAI2 RALGDS RAN RAPGEF1 RARB RARG RASGRP2 RASL12 RASSF2 RASSF5 RAVER1 RBFA RBFOX3 RBM14 RBM20 RBM3 RBM4 RBP7 RCAN3 RCBTB2 RCC1 RCC1L RCE1 RDH13 RELT REPIN1 RERG REXO4 RGL2 RGL3 RGMA RGPD8 RGS10 RGS17 RGS4 RGS7BP RGS9 RHBDD3 RHOF RHOU RIMBP2 RIMS2 RINL RIPOR2 RNASE1 RNASE4 RNF166 RNF19B RNF40 RNF41 RNH1 ROBO2 RPL21 RPL29 RPL4 RPLP1 RPS14 RPS19BP1 RRP1 RRP7A RSPRY1 RTBDN RTL10 RTN1 RTN4RL1 RTN4RL2 RUNDC3B RXRB S1PR1 S1PR3 SALL2 SAMD10 SAMD12 SAMHD1 SARM1 SARS2 SART1 SCAF1 SCAMP1 SCAMP3 SCAND1 SCARF2 SCCPDH SCD SCML1 SCN1A SCN3A SCN3B SCN4B SCN9A SCO2 SCRIB SCUBE3 SCYL1 SEC14L5 SEC31A SELENOP SEMA4C SEMA5A SEPHS1 SEPTIN4 SEPTIN6 SEPTIN9 SERPINB9 SERPINH1 SERPINI1 SESN3 SETD1B SETD7 SEZ6L2 SF3A2 SF3B3 SFMBT2 SFR1 SFRP2 SGF29 SGIP1 SGSH SGSM1 SGSM2 SH2D4A SH3BP5 SH3GL3 SH3KBP1 SHANK1 SHC1 SHC2 SHE SHFL SHISA7 SHROOM3 SHTN1 SIAE SIAH3 SIRT3 SIVA1 SIX5 SKI SKIC2 SLC10A3 SLC12A6 SLC13A5 SLC16A10 SLC16A14 SLC16A3 SLC18B1 SLC19A3 SLC1A1 SLC20A1 SLC25A22 SLC25A25 SLC25A27 SLC25A30 SLC26A2 SLC2A1 SLC2A12 SLC2A4 SLC2A6 SLC30A3 SLC35B2 SLC35D2 SLC35D3 SLC35F2 SLC37A1 SLC38A3 SLC39A7 SLC39A8 SLC43A1 SLC45A1 SLC4A10 SLC4A11 SLC4A4 SLC5A6 SLC66A1 SLC66A3 SLC6A1 SLC6A15 SLC6A9 SLC7A10 SLC7A2 SLC7A6 SLC8A1 SLC8A2 SLC9A9 SLCO3A1 SLCO5A1 SLFN13 SLIT1 SLIT3 SLITRK1 SLITRK3 SMARCB1 SMARCD1 SMG5 SMG6 SMG9 SMIM24 SMIM7 SMO SMOC1 SNAP23 SNAP25 SNCA SNED1 SNRNP200 SNRNP40 SNRNP70 SNRPA SNRPA1 SNRPE SNX15 SNX22 SNX25 SNX33 SOCS1 SOCS3 SOD3 SORBS1 SORBS2 SORCS1 SORCS2 SORL1 SPAG6 SPAG7 SPARC SPATS2L SPEG SPHK1 SPINDOC SPIRE2 SPOCK2 SPOCK3 SPOUT1 SPRYD3 SPSB1 SRCIN1 SREBF2 SRF SRM SRPRA SRPX SRRM3 SRRT SRSF2 SRSF3 ST3GAL2 ST3GAL3 ST3GAL4 ST6GALNAC5 ST8SIA3 ST8SIA5 STAC2 STARD3 STARD8 STAT5B STBD1 STC1 STEAP1 STIMATE-MUSTN1 STK26 STK35 STK40 STOM STOML3 STRA6 STRN4 STS STX1B STXBP2 SULT1C2 SULT2B1 SULT4A1 SUMO2 SURF2 SUSD3 SUSD4 SUSD5 SUV39H1 SVIP SYCP2L SYDE1 SYN1 SYN2 SYNDIG1 SYNJ2BP-COX16 SYNPO2 SYNPR SYPL2 SYT13 SYT14 SYT16 SYT3 SYT7 SYT9 SYTL4 SZRD1 TACR3 TADA3 TAF1C TAF4B TAF5L TAFA4 TAGLN3 TARBP2 TAX1BP3 TBC1D13 TBC1D14 TBC1D31 TBC1D8B TBKBP1 TBX10 TCEAL2 TCEAL5 TCEAL7 TCF15 TDRD7 TEAD2 TEDC2 TEF TELO2 TEN1 TENM1 TESC TESK1 TEX15 TF TFAP4 TFEB TFPI TFPT TGFBR3L TGFBRAP1 TGIF2-RAB5IF THAP4 THBS1 THBS2 THEM4 THEMIS2 THOC6 THOP1 THPO THTPA TIMCC TIMELESS TIMM13 TIMM44 TIMP3 TJAP1 TJP3 TKT TLCD3A TLCD4 TLE2 TM7SF2 TM9SF1 TMCC3 TMCO4 TMED1 TMEM100 TMEM102 TMEM119 TMEM132E TMEM134 TMEM150A TMEM151A TMEM170B TMEM200A TMEM200B TMEM200C TMEM222 TMEM240 TMEM250 TMEM254 TMEM255A TMEM255B TMEM271 TMEM35A TMEM37 TMEM39B TMEM54 TMEM59L TMEM63C TMEM71 TMEM74 TMEM88 TMEM97 TMOD2 TNFAIP8 TNFRSF19 TNFSF10 TNFSF9 TNN TNNT1 TOB2 TONSL TOR3A TOX2 TP53I11 TP53I13 TP53I3 TPD52L1 TPM1 TPM2 TPMT TPPP TPPP3 TPRN TRAF4 TRAF5 TRAM2 TRH TRHDE TRIM11 TRIM14 TRIM28 TRIM35 TRIM36 TRIM38 TRIM6 TRIM8 TRIP6 TRIQK TRMT1 TRMT2A TRMT61A TRPC3 TRPM8 TRUB2 TSEN34 TSEN54 TSHR TSHZ1 TSHZ2 TSHZ3 TSKU TSPAN14 TSPAN15 TSPAN7 TST TTC23L TTC39A TTC39B TTLL12 TTYH1 TUBA1A TUBA4A TUBB TUBB2B TUBB4A TUT7 TXLNA TXLNB TXNDC16 TXNIP TXNRD2 TYRO3 U2AF1 U2AF1L4 U2AF2 UACA UAP1L1 UBAP1 UBASH3B UBE2E3 UBFD1 UBIAD1 UBOX5 UBQLN4 UBXN6 UCK1 UCKL1 UCP1 UFC1 UGT3A2 UGT8 ULBP1 UMPS UNC119B UNC13A UNK UQCC2 URGCP USE1 USP2 USP22 USP36 USP4 USP40 USP53 UTP14A UTP4 VAMP8 VANGL2 VCL VEGFC VPS52 VPS72 VPS9D1 VSIG10L VSNL1 VWA8 VWF WDR4 WDR45 WDR5 WDR72 WDR77 WFIKKN1 WHRN WIPF3 WIZ WNT7B WSB2 WTIP XKR8 YBX1 YBX2 YJU2 YWHAE ZBTB12 ZBTB8B ZBTB9 ZC3H3 ZC3H7B ZC3HAV1 ZCCHC12 ZDBF2 ZDHHC11B ZDHHC15 ZDHHC18 ZDHHC19 ZFP36L1 ZMYM3 ZMYND19 ZNF142 ZNF215 ZNF219 ZNF341 ZNF358 ZNF385D ZNF396 ZNF414 ZNF428 ZNF446 ZNF48 ZNF496 ZNF512B ZNF544 ZNF568 ZNF574 ZNF592 ZNF628 ZNF658 ZNF689 ZNF710 ZNF768 ZNF780A ZNF784 ZNF793 ZNF804A ZNHIT2 ZSCAN21 ZXDC ZYG11A ZYX

Column: 41380_2025_2967_MOESM8_ESM.xlsx-VPA-control_DEGs-Unnamed_1
Genes (1835): A4GALT ABCA8 ABCC6 ABCF2 ABCG2 ABCG4 ABHD12B ABHD15 ABHD16A ABHD6 ABLIM3 ABTB2 ABTB3 ACACA ACAT2 ACBD7 ACHE ACIN1 ACKR1 ACLY ACOX3 ACSS1 ACSS2 ACTG2 ACTN4 ACTR3 ACVRL1 ADA2 ADAM22 ADAMTS15 ADAMTS2 ADAMTS3 ADAMTS6 ADCY5 ADCY6 ADCY9 ADD2 ADGRA2 ADGRB1 ADGRB2 ADGRB3 ADGRE5 ADGRL4 ADI1 ADM ADM5 AFF2 AFP AFTPH AGBL1 AGER AJUBA AK4 AK5 AK7 AK9 AKAP6 AKR1C3 AKT2 ALCAM ALDH16A1 ALDH1A3 ALPL ALYREF AMOTL2 ANAPC15 ANKEF1 ANKRD16 ANKRD18B ANKRD20A1 ANKRD33B ANKRD44 ANKRD52 ANO5 ANPEP AP1S3 AP5S1 APC2 APEX1 APLN APLNR APOC1 APOE AQP4 AQP7 ARAP1 ARFGAP1 ARFGAP2 ARG2 ARHGAP1 ARHGAP18 ARHGAP23 ARHGAP33 ARHGAP6 ARHGEF11 ARHGEF17 ARHGEF40 ARL6 ARL9 ARMC5 ARMC6 ARMCX5-GPRASP2 ARMH4 ARNT2 ARRDC4 ARSB ARSD ARVCF ASAH1 ASPHD1 ASPNAT ASPSCR1 ATAD3B ATAT1 ATCAY ATF1 ATF4 ATF5 ATG4A ATG4D ATG9A ATN1 ATOH8 ATOSA ATP10D ATP11B ATP11C ATP1A3 ATP1B2 ATP2A3 ATP2B2 ATP2B4 ATP5MC2 ATP8A1 ATP8A2 ATP8B3 ATR ATXN1 ATXN7L2 AVEN AXIN1 B3GAT1 B3GNT9 B4GALNT1 B4GALNT3 B4GALT2 B4GALT4 BACC1 BAIAP2 BAIAP2L1 BATF3 BBX BCAM BCAR1 BCAR3 BCL6B BCL7B BEGAIN BEND4 BEND6 BEX1 BEX2 BEX5 BIVM-ERCC5 BLVRB BMP1 BMP3 BMP4 BMP8B BNIP3L BOP1 BRAT1 BRD2 BRPF3 BST2 BTBD6 BUD13 BUD23 BYSL C11orf68 C11orf87 C12orf57 C1QL1 C1QL4 C1RL C1orf115 C1orf94 C3orf52 C4orf33 C6orf47 C8orf33 C8orf58 C8orf88 CA13 CABCOCO1 CABYR CACFD1 CACNA1C CACNA1G CACNA2D2 CACNB4 CADM1 CADM3 CALCB CALCOCO2 CAMKMT CAMSAP1 CAPN10 CAPN15 CAPN6 CARD11 CARMIL1 CASKIN2 CAV2 CBLN2 CBR3 CBX2 CCDC102A CCDC120 CCDC122 CCDC137 CCDC149 CCDC150 CCDC152 CCDC22 CCDC69 CCDC86 CCDC9 CCM2L CCN1 CCN2 CCNQ CCPG1 CD109 CD302 CD320 CD40 CD55 CD74 CD9 CDC14B CDC25A CDC42BPG CDC42EP1 CDCA5 CDCA7 CDH22 CDH23 CDH24 CDK10 CDK18 CDK2AP1 CDK3 CDK4 CDK5R2 CDKN2A CDKN2C CDKN3 CDR2L CDS1 CDT1 CELF4 CELF5 CEND1 CENPV CEP126 CEP19 CEP55 CEP85L CERK CERS2 CFAP206 CFAP300 CFAP46 CFAP69 CFAP95 CGN CGREF1 CHCHD7 CHD3 CHD5 CHERP CHGB CHKB CHPF2 CHRD CHRDL1 CHRM4 CHRNA4 CHRNA7 CHRNB1 CHST1 CHST6 CHST9 CILP2 CITED1 CLCN7 CLDN1 CLDN10 CLGN CLIC1 CLIC6 CLMN CLN6 CLVS2 CMKLR1 CMTM3 CMTM7 CNN2 CNNM2 CNNM3 CNPPD1 CNPY1 CNPY3 CNTN1 COBL COCH COL12A1 COL19A1 COL1A1 COL1A2 COL24A1 COL25A1 COL5A1 COL6A2 COL8A1 COL9A2 COL9A3 COLGALT2 COMMD3-BMI1 COPRS CORO2A COTL1 COX6B2 COXFA4L2 CPEB1 CPEB3 CPED1 CPLX1 CPNE2 CPNE7 CPNE8 CPSF1 CPSF4 CPVL CRABP2 CRAMP1 CRB1 CRB2 CREB3L1 CREG1 CRHR1 CRIP1 CROCC CRTC1 CRYL1 CSMD2 CSPG4 CSRNP3 CSRP2 CTBP1 CTNNA2 CTNNB1 CTSC CTSL CTSV CTTNBP2 CUEDC1 CUL7 CXCL12 CYB5D1 CYC1 CYGB CYP2S1 CYP39A1 CYRIA CYTH2 CYTL1 CZIB DAAM1 DACT3 DAPK3 DBN1 DBNDD1 DCAF15 DCAF17 DCC DCHS2 DDAH2 DDR1 DDX28 DDX49 DDX56 DEAF1 DEDD DENND1C DENND4A DERPC DES DGKA DGKK DHCR24 DHCR7 DHRS11 DHRS2 DHRS4 DHRS7 DHX30 DHX33 DHX34 DHX37 DIAPH2 DIPK1A DIXDC1 DKK2 DLG5 DLL1 DLX4 DMAC2L DMWD DMXL1 DNAAF11 DNAAF3 DNAAF4 DNAH7 DNAJB12 DNAJC12 DNAJC6 DNALI1 DNASE2 DNER DNLZ DNM3 DOC2B DOCK11 DOCK3 DOLPP1 DPF2 DPF3 DPH2 DPP10 DPP4 DPYD DPYSL4 DPYSL5 DRC10 DRG1 DSC2 DSC3 DSG2 DSP DTL DTX1 DTX4 DTYMK DUS1L DUS3L DUSP6 DVL1 DVL2 DVL3 DXO DYDC2 DYNC1LI1 E2F4 E4F1 EARS2 EBP ECHDC2 ECHDC3 ECSCR EDARADD EDC4 EDEM3 EDIL3 EEF1A1 EEF1A2 EEIG1 EFCC1 EFHD1 EFL1 EFNA3 EFR3B EFS EGLN2 EGLN3 EGR1 EGR2 EHD2 EHMT2 EIF4G2 ELAPOR1 ELAPOR2 ELAVL2 ELAVL3 ELF4 ELFN2 ELOVL2 ELOVL6 ELP5 EMC1 EML2 EML6 ENDOD1 ENPP1 ENPP4 ENSA ENTR1 ENTREP3 EPB41L3 EPCAM EPCIP EPHA2 EPHB1 EPOR ERBB3 ERC1 ERF ERG28 ERGIC3 ERICH2 ERMAP ERO1B ERVH48-1 ESYT1 ESYT3 EWSR1 EXOC7 EXOSC5 EXPH5 EXTL2 F12 F13A1 FAAP100 FAAP20 FABP3 FABP7 FADS2 FAIM2 FAM110C FAM120AOS FAM162B FAM167B FAM174B FAM174C FAM181A FAM219B FAM241A FAM89A FAR2 FARSA FASN FASTKD4 FBLN5 FBN2 FBXL16 FBXL2 FBXO10 FBXO17 FBXO2 FBXO34 FBXO46 FDFT1 FDPS FDX2 FGD5 FGFR1 FGFR4 FHL1 FIBCD1 FIZ1 FJX1 FKRP FLAD1 FLCN FLNA FLRT1 FLT4 FMC1-LUC7L2 FMNL1 FN3KRP FNDC1 FOXA3 FOXK1 FOXN4 FOXO4 FRAS1 FRRS1 FRRS1L FXR2 FXYD7 FZD2 FZD4 FZD5 FZD7 FZD9 GABARAPL1 GABRA3 GABRA5 GABRG3 GABRQ GALNT12 GALNT18 GALNT5 GAPDH GASK1B GATD1 GCA GCAT GCN1 GCNT2 GCOM1 GCSAM GDAP1L1 GEM GFER GFRA1 GFRA2 GIPC3 GLRX GLT8D2 GMDS GMEB1 GMPR GNAO1 GNAS GNB4 GNPTAB GOLGA6L4 GOLGA8H GOLGA8O GOLGA8T GPC3 GPC4 GPC5 GPD1L GPR137C GPR155 GPR157 GPR158 GPR160 GPR176 GPR4 GPRIN2 GRAMD1C GRHPR GRIA3 GRID1 GRIK2 GRIK3 GRIK4 GRIN2D GRINA GRK4 GRTP1 GRWD1 GSDMB GTF2IRD1 GTF2IRD2 GTF3C6 GUCA1A GUCD1 GUCY1B1 H1-0 H2BC12 H6PD HAGH HAPLN3 HAPLN4 HCFC1 HDAC5 HDAC7 HDGF HEBP1 HECA HERC3 HERC5 HES5 HES7 HEYL HGH1 HIC2 HIF3A HINFP HIVEP2 HLA-B HLA-C HLA-DMB HLA-DOA HLA-F HMCES HMCN1 HMGCLL1 HMGCR HMGCS1 HNRNPL HPCA HPCAL4 HPSE HRH2 HS3ST4 HSD11B2 HSD17B11 HSPA12A HSPA12B HSPA2 HTATIP2 HTRA1 HUNK HVCN1 ICAM1 ID4 IDH3G IFI16 IFI30 IFIT1 IGDCC3 IGF2 IGFBP3 IGLON5 IGSF1 IGSF10 IGSF3 IGSF9B IKBKG IL1RAP ILK IMPA2 IMPG1 INAVA ING5 INO80C INPPL1 INSIG2 INSYN1 INTS12 INTS15 INTS5 INTS7 IPO4 IRF2BPL IRF7 IRS1 IRX4 ITFG2 ITGA1 ITGA2B ITGA4 ITGA6 ITGA9 ITIH5 ITM2A ITPKC ITPR3 ITPRID1 ITPRIP JAG1 JAK2 JAK3 JAKMIP1 JAM2 JAZF1 JHY JMY JPH1 JPH3 JPH4 JPT2 KAT2A KAT5 KATNAL2 KBTBD4 KCNA6 KCNC3 KCNH3 KCNH4 KCNIP1 KCNIP2 KCNIP3 KCNJ10 KCNJ5 KCNJ6 KCNJ8 KCNK5 KCNN3 KCNQ5 KCNS3 KCTD10 KCTD15 KCTD19 KCTD7 KDM2B KDM5C KIAA1755 KIDINS220 KIF1A KIF5A KIF5C KIFC2 KIRREL1 KIT KLF9 KLHDC8B KLHL21 KLHL25 KLHL5 KPNB1 KPTN KRABD3 KRAS KREMEN1 KREMEN2 L1TD1 L3MBTL2 LACTB LAMA5 LAMB1 LANCL2 LAPTM5 LARGE2 LASP1 LAT LAYN LDB1 LDB2 LDLR LEF1 LGALS1 LGALS3BP LGI4 LHFPL3 LHFPL4 LIG3 LIMD2 LIN7A LINGO1 LINGO2 LIPG LIPH LLGL1 LMO3 LMO7 LMOD1 LMTK3 LNP1 LONRF2 LONRF3 LOX LOXL1 LRAT LRBA LRCH2 LRFN1 LRFN3 LRMDA LRP1B LRP3 LRRC32 LRRC4 LRRC41 LRRC51 LRRC69 LRRN1 LRRTM4 LSM7 LSP1 LSS LTBP1 LURAP1L LYN LZTS2 MACROD2 MACROH2A1 MACROH2A2 MAEA MAGED4B MAML3 MAN1A1 MANBA MANSC1 MAOA MAP2K1 MAP2K7 MAP3K15 MAP3K21 MAP3K5 MAP7D1 MAPK1IP1L MAPKBP1 MAPT MARCKSL1 MARVELD1 MAST1 MAU2 MAZ MBD3 MCAM MCL1 MCM2 MCM5 MCM7 MCRIP1 MCRS1 MDGA1 MDGA2 MDH1B MED12 MED16 MED24 MEF2C MEGF11 MEIOC MEIS2 MELTF MEPCE MEST METTL1 METTL22 METTL9 MFSD6 MGARP MGAT4A MIDN MITF MLF1 MLLT1 MLLT3 MLST8 MMAB MMP14 MMP17 MOV10 MOXD1 MPDU1 MPP7 MRPL38 MRPL4 MRPL48 MRPL54 MRPL9 MRPS18B MRPS24 MRPS26 MRTO4 MSI1 MSL1 MSMO1 MSRA MSX2 MT-ND4 MT1X MT2A MTURN MTX1 MUC12 MUC3A MVD MVK MXI1 MYBBP1A MYBL1 MYC MYLK MYO1D MYO6 MYO7A MYRF MYT1 MYZAP N4BP3 NAB2 NABP1 NACC1 NALF1 NAP1L2 NAT16 NCAM1 NCAM2 NCAN NCAPH NCCRP1 NCDN NCKAP1L NCOA5 NCOA7 NDNF NDOR1 NDRG2 NDST1 NDUFAF8 NDUFB11 NDUFS3 NEDD4L NEFH NEGR1 NEK2 NELFCD NES NETO1 NEU1 NEURL1B NEURL4 NEXMIF NFATC1 NFE2L3 NFKBIL1 NHEJ1 NIBAN1 NID1 NIPAL2 NIPAL3 NIPSNAP3B NKD1 NKX6-2 NMNAT2 NMRK1 NMU NOL6 NOPCHAP1 NPIPB2 NPL NPM2 NPRL3 NPTX2 NRBP1 NRDE2 NRG1 NRGN NRP2 NRXN1 NRXN2 NSDHL NSG1 NSUN5 NSUN7 NTN4 NTNG1 NTS NUAK1 NUAK2 NUDT16L1 NXF1 NXPH3 NXT2 OAS3 OCLN OCSTAMP OGDHL OGFRL1 OIP5 OLFM2 OLFML2A ONECUT2 OPTN OR1F1 OR2A5 ORAI2 ORC1 OSBPL6 OSBPL8 OSTF1 OTUB1 OTUB2 OTULINL OXR1 P4HA2 PABPC1 PABPC1L2A PABPC1L2B PABPC4L PABPN1 PACSIN3 PADI2 PAFAH1B1 PAFAH1B3 PAIP2B PAK3 PAK5 PALM3 PAQR5 PAQR9 PARVA PATJ PATZ1 PAX5 PBX2 PCBD1 PCBP3 PCDH10 PCDH15 PCDHAC1 PCDHB8 PCGF2 PCLO PCP4L1 PCSK1 PCSK2 PCSK5 PCSK6 PCSK9 PCYT2 PDE4A PDE7B PDE8A PDGFB PDGFC PDLIM1 PDLIM3 PEA15 PEAR1 PEMT PENK PFAS PFKM PGAM5 PGGT1B PGM2L1 PHACTR3 PHF1 PHF5A PHLDB1 PHPT1 PIAS4 PIDD1 PIK3AP1 PIK3C2B PIK3CD PIM1 PKD1 PKIB PLA2G3 PLA2G6 PLA2R1 PLAAT1 PLAAT3 PLAGL1 PLAU PLB1 PLCB4 PLCG2 PLCL1 PLCXD1 PLCXD2 PLEKHA1 PLEKHB1 PLEKHG2 PLEKHH2 PLEKHJ1 PLEKHM2 PLEKHO1 PLOD2 PLP2 PLPP2 PLPP3 PLS1 PLXDC1 PLXNA3 PMEL PMF1 PNPLA3 PNRC1 POC1B-GALNT4 PODN PODXL POFUT4 POLD2 POLDIP3 POLR1B POLR1C POLR1E POMGNT1 POPDC1 POPDC3 POU4F1 PPAN PPARGC1A PPARGC1B PPCDC PPEF2 PPFIA4 PPFIBP2 PPIC PPM1F PPM1J PPM1N PPP1R14A PPP1R14C PPP1R15A PPP1R16B PPP1R1B PPP1R1C PPP2R1A PPP2R2C PPP3CA PPP4R4 PPRC1 PQBP1 PRDM10 PRDM11 PRDM15 PRDX2 PRELID2 PREX1 PRKAR1B PRKCB PRKCD PRKCG PRKCQ PRMT1 PRMT7 PROCR PROS1 PRPF3 PRPF8 PRR19 PRR3 PRRC2A PRRG1 PRRG3 PRRT4 PRRX2 PRSS12 PRSS35 PSMB5 PSMB8 PSMB9 PSMC5 PSTPIP2 PTBP1 PTDSS2 PTER PTGES2 PTGR1 PTGS1 PTOV1 PTPRK PTPRO PTRHD1 PUF60 PUSL1 PWWP3B PXDC1 PXK PYGL PYGO2 PYM1 QPCT QRICH1 QTRT1 RAB11B RAB11FIP3 RAB11FIP4 RAB26 RAB27B RAB29 RAB33A RAB34 RAB37 RAB3B RAB3C RAB40C RABEP2 RABEPK RABIF RABL6 RAD50 RAD51 RAD51D RADX RAI2 RALGDS RAN RAPGEF1 RARB RARG RASGRP2 RASL12 RASSF2 RASSF5 RAVER1 RBFA RBFOX3 RBM14 RBM20 RBM3 RBM4 RBP7 RCAN3 RCBTB2 RCC1 RCC1L RCE1 RDH13 RELT REPIN1 RERG REXO4 RGL2 RGL3 RGMA RGPD8 RGS10 RGS17 RGS4 RGS7BP RGS9 RHBDD3 RHOF RHOU RIMBP2 RIMS2 RINL RIPOR2 RNASE1 RNASE4 RNF166 RNF19B RNF40 RNF41 RNH1 ROBO2 RPL21 RPL29 RPL4 RPLP1 RPS14 RPS19BP1 RRP1 RRP7A RSPRY1 RTBDN RTL10 RTN1 RTN4RL1 RTN4RL2 RUNDC3B RXRB S1PR1 S1PR3 SALL2 SAMD10 SAMD12 SAMHD1 SARM1 SARS2 SART1 SCAF1 SCAMP1 SCAMP3 SCAND1 SCARF2 SCCPDH SCD SCML1 SCN1A SCN3A SCN3B SCN4B SCN9A SCO2 SCRIB SCUBE3 SCYL1 SEC14L5 SEC31A SELENOP SEMA4C SEMA5A SEPHS1 SEPTIN4 SEPTIN6 SEPTIN9 SERPINB9 SERPINH1 SERPINI1 SESN3 SETD1B SETD7 SEZ6L2 SF3A2 SF3B3 SFMBT2 SFR1 SFRP2 SGF29 SGIP1 SGSH SGSM1 SGSM2 SH2D4A SH3BP5 SH3GL3 SH3KBP1 SHANK1 SHC1 SHC2 SHE SHFL SHISA7 SHROOM3 SHTN1 SIAE SIAH3 SIRT3 SIVA1 SIX5 SKI SKIC2 SLC10A3 SLC12A6 SLC13A5 SLC16A10 SLC16A14 SLC16A3 SLC18B1 SLC19A3 SLC1A1 SLC20A1 SLC25A22 SLC25A25 SLC25A27 SLC25A30 SLC26A2 SLC2A1 SLC2A12 SLC2A4 SLC2A6 SLC30A3 SLC35B2 SLC35D2 SLC35D3 SLC35F2 SLC37A1 SLC38A3 SLC39A7 SLC39A8 SLC43A1 SLC45A1 SLC4A10 SLC4A11 SLC4A4 SLC5A6 SLC66A1 SLC66A3 SLC6A1 SLC6A15 SLC6A9 SLC7A10 SLC7A2 SLC7A6 SLC8A1 SLC8A2 SLC9A9 SLCO3A1 SLCO5A1 SLFN13 SLIT1 SLIT3 SLITRK1 SLITRK3 SMARCB1 SMARCD1 SMG5 SMG6 SMG9 SMIM24 SMIM7 SMO SMOC1 SNAP23 SNAP25 SNCA SNED1 SNRNP200 SNRNP40 SNRNP70 SNRPA SNRPA1 SNRPE SNX15 SNX22 SNX25 SNX33 SOCS1 SOCS3 SOD3 SORBS1 SORBS2 SORCS1 SORCS2 SORL1 SPAG6 SPAG7 SPARC SPATS2L SPEG SPHK1 SPINDOC SPIRE2 SPOCK2 SPOCK3 SPOUT1 SPRYD3 SPSB1 SRCIN1 SREBF2 SRF SRM SRPRA SRPX SRRM3 SRRT SRSF2 SRSF3 ST3GAL2 ST3GAL3 ST3GAL4 ST6GALNAC5 ST8SIA3 ST8SIA5 STAC2 STARD3 STARD8 STAT5B STBD1 STC1 STEAP1 STIMATE-MUSTN1 STK26 STK35 STK40 STOM STOML3 STRA6 STRN4 STS STX1B STXBP2 SULT1C2 SULT2B1 SULT4A1 SUMO2 SURF2 SUSD3 SUSD4 SUSD5 SUV39H1 SVIP SYCP2L SYDE1 SYN1 SYN2 SYNDIG1 SYNJ2BP-COX16 SYNPO2 SYNPR SYPL2 SYT13 SYT14 SYT16 SYT3 SYT7 SYT9 SYTL4 SZRD1 TACR3 TADA3 TAF1C TAF4B TAF5L TAFA4 TAGLN3 TARBP2 TAX1BP3 TBC1D13 TBC1D14 TBC1D31 TBC1D8B TBKBP1 TBX10 TCEAL2 TCEAL5 TCEAL7 TCF15 TDRD7 TEAD2 TEDC2 TEF TELO2 TEN1 TENM1 TESC TESK1 TEX15 TF TFAP4 TFEB TFPI TFPT TGFBR3L TGFBRAP1 TGIF2-RAB5IF THAP4 THBS1 THBS2 THEM4 THEMIS2 THOC6 THOP1 THPO THTPA TIMCC TIMELESS TIMM13 TIMM44 TIMP3 TJAP1 TJP3 TKT TLCD3A TLCD4 TLE2 TM7SF2 TM9SF1 TMCC3 TMCO4 TMED1 TMEM100 TMEM102 TMEM119 TMEM132E TMEM134 TMEM150A TMEM151A TMEM170B TMEM200A TMEM200B TMEM200C TMEM222 TMEM240 TMEM250 TMEM254 TMEM255A TMEM255B TMEM271 TMEM35A TMEM37 TMEM39B TMEM54 TMEM59L TMEM63C TMEM71 TMEM74 TMEM88 TMEM97 TMOD2 TNFAIP8 TNFRSF19 TNFSF10 TNFSF9 TNN TNNT1 TOB2 TONSL TOR3A TOX2 TP53I11 TP53I13 TP53I3 TPD52L1 TPM1 TPM2 TPMT TPPP TPPP3 TPRN TRAF4 TRAF5 TRAM2 TRH TRHDE TRIM11 TRIM14 TRIM28 TRIM35 TRIM36 TRIM38 TRIM6 TRIM8 TRIP6 TRIQK TRMT1 TRMT2A TRMT61A TRPC3 TRPM8 TRUB2 TSEN34 TSEN54 TSHR TSHZ1 TSHZ2 TSHZ3 TSKU TSPAN14 TSPAN15 TSPAN7 TST TTC23L TTC39A TTC39B TTLL12 TTYH1 TUBA1A TUBA4A TUBB TUBB2B TUBB4A TUT7 TXLNA TXLNB TXNDC16 TXNIP TXNRD2 TYRO3 U2AF1 U2AF1L4 U2AF2 UACA UAP1L1 UBAP1 UBASH3B UBE2E3 UBFD1 UBIAD1 UBOX5 UBQLN4 UBXN6 UCK1 UCKL1 UCP1 UFC1 UGT3A2 UGT8 ULBP1 UMPS UNC119B UNC13A UNK UQCC2 URGCP USE1 USP2 USP22 USP36 USP4 USP40 USP53 UTP14A UTP4 VAMP8 VANGL2 VCL VEGFC VPS52 VPS72 VPS9D1 VSIG10L VSNL1 VWA8 VWF WDR4 WDR45 WDR5 WDR72 WDR77 WFIKKN1 WHRN WIPF3 WIZ WNT7B WSB2 WTIP XKR8 YBX1 YBX2 YJU2 YWHAE ZBTB12 ZBTB8B ZBTB9 ZC3H3 ZC3H7B ZC3HAV1 ZCCHC12 ZDBF2 ZDHHC11B ZDHHC15 ZDHHC18 ZDHHC19 ZFP36L1 ZMYM3 ZMYND19 ZNF117 ZNF142 ZNF215 ZNF219 ZNF341 ZNF358 ZNF385D ZNF396 ZNF414 ZNF428 ZNF446 ZNF48 ZNF496 ZNF512B ZNF544 ZNF568 ZNF574 ZNF592 ZNF628 ZNF658 ZNF689 ZNF710 ZNF768 ZNF780A ZNF784 ZNF793 ZNF804A ZNHIT2 ZSCAN21 ZXDC ZYG11A ZYX

Column: 41380_2025_2967_MOESM8_ESM.xlsx-VPA-control_DEGs-Day_31_ASD_organoid_DEGs_Mariani_et_al_Cell_2015
Genes (282): ABCG2 ABLIM3 ADAM22 ADAMTS6 ADD2 ADM AFF2 AFP AGBL1 AKAP6 ALDH1A3 ANO5 APC2 APOC1 ARHGAP33 ATCAY ATP1A3 ATP2B2 ATP8A1 ATP8A2 B3GAT1 B4GALNT1 BEND4 BEX1 BEX2 BMP1 BST2 C11orf87 C1QL1 C1QL4 C3orf52 CACNB4 CADM3 CARD11 CCDC152 CCDC69 CD55 CD74 CD9 CDK18 CDK5R2 CDS1 CELF4 CELF5 CEND1 CGN CGREF1 CHD5 CHRDL1 CHRNA4 CHST1 CLGN CLIC1 CLVS2 CMKLR1 CMTM7 CNPY1 CNTN1 COBL COL12A1 COX6B2 COXFA4L2 CPNE7 CPVL CRB1 CRHR1 CSMD2 CSRNP3 CTNNA2 CXCL12 CYP2S1 DCC DLL1 DNER DOC2B DPF3 DPP10 DPP4 DPYSL5 DSC2 DSC3 DSG2 DSP DTX1 EEF1A2 EFR3B EGR1 EGR2 EHD2 ELAVL2 ELAVL3 ELF4 ELFN2 ELOVL2 EML6 ENDOD1 ENPP1 EPCAM ERBB3 EXPH5 FABP7 FAIM2 FAM89A FBXL16 FHL1 FOXA3 FOXN4 FOXO4 FXYD7 FZD5 GABRA5 GABRG3 GDAP1L1 GNAO1 GPR137C GPR176 GRIA3 GRID1 GRIK3 GRIK4 HES5 HPCAL4 HTATIP2 ICAM1 IFI16 IGF2 IGFBP3 ITPR3 JAKMIP1 JPH4 KCNA6 KCNH3 KCNH4 KCNIP1 KCNIP2 KCNJ10 KCNJ8 KCNK5 KCNN3 KIF1A KIF5A KIF5C LEF1 LHFPL4 LIPH LMO7 LONRF2 LRCH2 MAN1A1 MANBA MAPT MARVELD1 MAST1 MDGA1 MDGA2 MEGF11 MEST MMP17 MRPS26 MSX2 MT2A MYLK MYO1D MYT1 NCAM1 NCAN NEGR1 NEU1 NMNAT2 NRGN NRXN1 NRXN2 OAS3 OCLN ONECUT2 OSBPL6 PADI2 PAIP2B PAK3 PARVA PCLO PCP4L1 PCSK2 PDE4A PDLIM1 PGM2L1 PLCXD2 PLOD2 PLP2 PPP1R14C PPP1R16B PPP2R2C PPP4R4 PRKCB PRKCG PTPRO PYGL RAB34 RAB3C RASGRP2 RASSF2 RBFOX3 RGL3 RGMA RGS17 RGS7BP RGS9 RHOU RIMBP2 RNASE4 RTN1 RTN4RL2 RUNDC3B SCN1A SCN3A SCN3B SCUBE3 SERPINB9 SGIP1 SGSM1 SH2D4A SHANK1 SHISA7 SLC10A3 SLC19A3 SLC26A2 SLC2A1 SLC30A3 SLC35D2 SLC35F2 SLC6A1 SLC7A2 SLC8A2 SLIT1 SLITRK1 SNCA SOCS3 SORBS2 SORCS1 SRCIN1 SRRM3 ST8SIA3 STAC2 STBD1 STOM STS STX1B STXBP2 SULT4A1 SUSD4 SYNPR SYT13 SYT3 TAGLN3 TEX15 TFPI THBS1 TMCO4 TMEM132E TMEM170B TMEM37 TMEM59L TMEM63C TMEM74 TMOD2 TOX2 TPPP TRIM36 TRIM38 TRIM6 TSPAN7 TTYH1 TUBA1A TUBB2B UNC13A USP53 VAMP8 YBX2 ZC3HAV1 ZCCHC12 ZDHHC19 ZNF385D

Column: 41380_2025_2967_MOESM8_ESM.xlsx-VPA-control_DEGs-SFARI_ASD_genes_Nov_2023
Genes (150): ACHE ACTN4 ADCY5 AFF2 ALDH1A3 ARNT2 ATP1A3 ATP2B2 BAIAP2L1 C12orf57 CACNA1C CACNA1G CADM1 CARD11 CDH22 CELF4 CHD3 CHKB CHRNA7 CTNNA2 CTNNB1 CTTNBP2 CUL7 DCC DEAF1 DHCR7 DHX30 DIXDC1 DLL1 DMWD DNER DPP10 DPP4 DPYD DVL3 DYDC2 EEF1A2 ELAVL2 ELAVL3 ELOVL2 ENPP1 EPHB1 FGFR1 FLNA GABRA3 GABRG3 GNAS GPC4 GPC5 GRIA3 GRID1 GRIK2 GRIK3 GRIK4 GRK4 HCFC1 HIVEP2 HLA-B IRF2BPL KATNAL2 KCNJ10 KCNS3 KDM2B KDM5C KIF1A KIF5C KPTN LAMB1 LDB1 LDLR LMTK3 LRBA LRRC4 LZTS2 MACROD2 MAOA MAPT MBD3 MDGA2 MEF2C MEGF11 MEIS2 MSRA MSX2 MUC12 MYLK NACC1 NEGR1 NEXMIF NFE2L3 NRP2 NRXN1 NRXN2 NTNG1 NUAK1 NXF1 P4HA2 PABPC1 PATJ PAX5 PCDH10 PCDH15 PCDHAC1 PCLO PLXNA3 POMGNT1 PPP1R1B PPP3CA PREX1 PRKAR1B PRKCB PRPF8 QRICH1 RASSF5 RIMS2 ROBO2 SCAF1 SCN1A SCN9A SEMA5A SETD1B SEZ6L2 SGSH SHANK1 SKI SLC1A1 SLC25A27 SLC45A1 SLC4A10 SLC6A1 SLC9A9 SMG6 SNAP25 SRPRA SYN1 SYN2 TAF1C TBC1D31 THBS1 TMEM134 TMEM39B TRIM8 TSHZ1 TSHZ3 TSPAN7 UNC13A WDR5 YWHAE ZMYM3 ZNF804A

Column: 41380_2025_2967_MOESM8_ESM.xlsx-VPA-control_DEGs-PsychENCODE_ASD_brain_DEGs_Gandal_et_al_Science_2018
Genes (194): ABCG2 ABCG4 ACLY ADAM22 AK4 AKAP6 AKR1C3 ANAPC15 APOC1 APOE ARHGAP18 ARHGAP6 ARHGEF40 ARL6 ATG4D ATP2B2 ATP2B4 ATR BCAR3 BLVRB BST2 C1QL1 CACNA2D2 CACNB4 CADM1 CD40 CDKN2C CHD3 CILP2 CLIC1 COL25A1 COL9A3 CORO2A CPLX1 CSRNP3 CTSC CTTNBP2 CUEDC1 CYP2S1 DDAH2 DHX34 DIAPH2 DNALI1 DNASE2 DPP10 DSC2 DYNC1LI1 EFCC1 ERBB3 EXOSC5 EXTL2 FAM167B FARSA FDPS FGFR1 FLNA GABRA5 GABRQ GALNT12 GEM GFRA2 GPR158 GPR176 GTF3C6 HAPLN4 HERC5 HIVEP2 HLA-B HMCN1 HSPA12B IFI16 IRF7 ITFG2 ITIH5 ITM2A KBTBD4 KCNC3 KCNQ5 KCNS3 KDM2B KLF9 KLHDC8B KRABD3 LACTB LAMB1 LNP1 LONRF3 LRCH2 LTBP1 MANSC1 MAP2K7 MCAM MCL1 MCRS1 METTL9 MGARP MMP14 MOV10 N4BP3 NABP1 NAP1L2 NEGR1 NFATC1 NIPAL2 NMU NSG1 NTN4 NUAK1 NXPH3 OAS3 OPTN OTUB1 OXR1 P4HA2 PALM3 PCBD1 PCDH15 PCSK1 PCSK2 PCSK5 PDGFC PDLIM3 PEA15 PLB1 PLEKHG2 PLOD2 PLXDC1 PPARGC1A PPP1R14C PPP3CA PRKAR1B PRKCB PRRG1 PRSS12 PSMB8 PTBP1 PXDC1 RAB37 RABEPK RGS4 RNASE1 SAMD12 SARS2 SCAMP1 SCN1A SCN9A SCRIB SEC14L5 SEMA4C SEZ6L2 SFMBT2 SGIP1 SGSH SHC1 SLC2A12 SLC2A4 SLC45A1 SLC8A1 SMG6 SMO SNAP25 SPAG6 SPATS2L ST8SIA5 STAC2 STX1B SYNPO2 SYT13 SYT3 TACR3 TBC1D14 TESC TF TJP3 TKT TM7SF2 TMCO4 TMEM100 TMEM255A TRIM14 TRIM6 TRPC3 TTC23L TUBA4A TUBB2B TXLNA TXNDC16 U2AF2 UGT8 VSNL1 ZBTB8B ZC3HAV1 ZFP36L1 ZNF48
